Paper: PMC9188773
Source: Rummagene, which extracts columns of genes from supplementary tables. Genes are given as human symbols even where the study used another organism, and not in the table's order.

Column: peerj-10-12588-s006.docx-0-Gene
Caption: shown in Fig. 1. The top 10% up-regulated and down-regulated DEGs are shown in **Table S6**  The top 10% up-regulated and down-regulated DEGs  Click here for additional data file
Genes (182): CRHBP, MT1G, MELK, TTC36, MT1H, PTTG1, MARCO, SLC25A47, SPC25, CDC25C, EPS8L3, SACK1F, GABRP, ADH4, CLEC1B, CYP2A7, INS-IGF2, HEPN1, CDC20, FCN3, CDKN2A, BMP10, IGF2BP1, ESR1, ACKR5, REG3A, HMMR, GCGR, SFN, PLK1, MT1F, PITX1, CYP2A6, VIPR1, KIF23, BUB1B, TOP2A, NUF2, C7, ANLN, SKA3, HGFAC, ZIC2, SKA1, THBS4, MT1E, SLITRK3, MYBL2, ZIC5, KIF20A, COLEC10, CYP2C8, CXCL14, FOSB, STAB2, XAGE1B, C14orf180, MFSD2A, MND1, AVPR1A, ESM1, GLYAT, SFRP1, OIT3, MAGEA1, KIFC1, TROAP, DIRAS3, KCNN2, UROC1, GPC3, UBE2T, PTH1R, UBE2C, AURKB, FCN2, CNDP1, E2F8, CENPM, GABRD, GPM6A, DPT, PKMYT1, CDC45, FAM151A, COL15A1, CDCA3, CCNB2, HAO2, PGC, DEPDC1, HHIP, TTK, CDHR2, EXO1, GLS2, MT1M, BIRC5, PZP, TGM3, CCBE1, CYP1A2, HAMP, MUC6, MOGAT2, CYP3A4, ISX, PVALB, KIF18B, NEIL3, NXPH4, NDC80, LRAT, IL13RA2, RSPO3, CHST4, HJURP, IQGAP3, SLCO1B3, CDC6, COL6A6, DBH, DLGAP5, SCARA5, CLDN10, IGFALS, HSD17B13, BCO2, MT1X, SLC22A1, APOF, NEK2, C9, SLC6A19, FREM2, CYP2E1, NAT2, CLEC4M, NDST3, ASPG, GDF2, STC2, SLC5A1, APLN, KIF2C, CDKN3, ITLN1, BUB1, CYP26A1, BMPER, CLRN3, ADGRG7, CFTR, CLEC4G, FAM180A, TERT, THRSP, HOXA13, CDK1, SYT9, CENPA, CENPF, NCAPG, MUC13, CFP, MDK, CD5L, KIF18A, KIF4A, LPA, SLC7A11, ASPM, TRIP13, ADRA1A, PBK, CYP39A1, DCN, TIMD4, FOXM1, CPLX2, E2F1, SFRP5

Column: peerj-10-12588-s006.docx-0-Gene_1
Caption: shown in Fig. 1. The top 10% up-regulated and down-regulated DEGs are shown in **Table S6**  The top 10% up-regulated and down-regulated DEGs  Click here for additional data file
Genes (181): ANXA8, TRPV6, DUSP9, NCAPH, GYS2, RANBP3L, COL7A1, DNASE1L3, SLC3A1, MAGEA6, HEPACAM, CALN1, SHCBP1, CDH19, ECM1, TSLP, RDH16, BCAN, CXCL12, NRG1, HPGD, DIAPH3, LY6E, KIF15, CAMK2B, CRYBG2, AMHR2, CYP4A11, SAA2, CDT1, FSTL4, CDCA2, VTCN1, LYVE1, CA12, BMP5, MCM10, OXT, CCNE1, GNG4, PLVAP, KRT19, AKR1B10, RAB25, SLCO4C1, FAM111B, SMIM24, HGF, FOS, IGF2, TAT, SULT1C2, RET, CYP2C9, IDO2, RUMY4, TPPP2, PDGFRA, CCNB1, COX7B2, LCAT, KCND3, CETP, PRSS8, GNAZ, PSMC3IP, RETREG1, PRC1, PLCXD3, MAGEC2, CLTRN, MKI67, PCK1, SPP2, MRAP2, GTSE1, DCAF4L2, COCH, AADAT, FXYD1, GBA3, HOXA10, UHRF1, POLQ, PLXDC1, UBD, ORC1, NPY1R, GABRB3, INMT, EEF1A2, PWWP3B, TDO2, CCL23, RAD54L, JCHAIN, SHBG, CYP1A1, ST6GAL2, HBA1, PROM1, CDCA8, RECQL4, LIFR, RRM2, CDCA5, TNFRSF4, HAND2, AKR1D1, TTC39A, CKAP2L, E2F7, KANK4, MME, CEP55, SLC10A1, MTFR2, KIF14, CCNA2, LYPD1, CENPE, EME1, B4GALNT1, PITPNM3, NQO1, REG1A, COX4I2, CNTN3, UGT1A4, TMEM82, ANGPTL6, MT2A, SLITRK6, OLFML2B, SPC24, CSMD1, NTF3, SIX1, ANKRD55, CDH13, FCGR2B, SRPX, HOXD9, HIGD1B, KCNJ16, ELFN2, BBOX1, CYP2B6, B3GAT1, TICRR, GNAO1, MEP1A, RIPOR3, TRAIP, SSUH2, SSX1, PLAC8, CNTFR, SLC34A2, SLC22A10, MMP11, CELSR3, NNMT, RDM1, KBTBD11, C20orf204, ADH1C, DTL, GREM2, MESP2, CYP2C19, SRD5A2, MFAP4, FBXO43, GASK1A, CLIC6, CYP8B1, HSD11B1, ADAMTS13, CTHRC1, F9
